Gene lists read by software from the paper's tables and supplementary files (Rummagene). Names were converted to human gene symbols, whatever the organism studied; row order is not kept.

Genes (10): TGFB1, FGF13, PDGFB, PDGFC, TGFB3, FGF2, HGF, FGF1, TGFB2, VEGFC
Column: 40164_2025_607_MOESM2_ESM.xlsx-Growth_Factor-Top_30_Growth_Factor_Interactions_in_Control; 40164_2025_607_MOESM5_ESM.xlsx-Growth_Factor-Top_30_Growth_Factor_Interactions_in_Control

Genes (10): PDGFRA, TGFBR3, TGFBR2, SDC3, TGFBR1, ITGB1, EGFR, ITGA9, NRP1, CD44
Column: 40164_2025_607_MOESM2_ESM.xlsx-Growth_Factor-Unnamed_1; 40164_2025_607_MOESM5_ESM.xlsx-Growth_Factor-Unnamed_1

Genes (8): VEGFC, VEGFA, FGF13, TGFB2, FGF1, FGF2, IGFBP4, TGFB1
Column: 40164_2025_607_MOESM2_ESM.xlsx-Growth_Factor-Top_30_Growth_Factor_Interactions_in_a-IL-1B_treated

Genes (10): LRP6, NRP1, TGFBR2, SIRPA, TGFBR3, EGFR, TGFBR1, SDC3, ITGA9, CD44
Column: 40164_2025_607_MOESM2_ESM.xlsx-Growth_Factor-Unnamed_8

Genes (12): CXCL10, IL34, IL15, IL1RN, CCL4, IL18, IL16, CCL8, IL1A, CCL13, CCL5, IL1B
Column: 40164_2025_607_MOESM2_ESM.xlsx-Cytokines-Top_30_Cytokine_Interactions_in_Control; 40164_2025_607_MOESM5_ESM.xlsx-Cytokines-Top_30_Cytokine_Interactions_in_Control

Genes (6): SDC4, IL1R1, CSF1R, IL1RAPL1, CCR5, IL2RB
Column: 40164_2025_607_MOESM2_ESM.xlsx-Cytokines-Unnamed_1; 40164_2025_607_MOESM5_ESM.xlsx-Cytokines-Unnamed_1

Genes (8): IL15, CCL5, IL16, IL1B, IL18, IL1A, IL34, CXCL10
Column: 40164_2025_607_MOESM2_ESM.xlsx-Cytokines-Top_30_Cytokine_Interactions_in_a-IL-1B_treated

Genes (7): IL1RAPL1, SDC4, CCR5, CSF1R, IL1R1, IL2RA, IL2RB
Column: 40164_2025_607_MOESM2_ESM.xlsx-Cytokines-Unnamed_8

Genes (7): CD86, BTLA, LGALS9, CD80, PDCD1LG2, CD40LG, CD274
Column: 40164_2025_607_MOESM2_ESM.xlsx-Checkpoint-Top_30_Checkpoint_Interactions_in_Control; 40164_2025_607_MOESM5_ESM.xlsx-Checkpoint-Top_30_Checkpoint_Interactions_in_Control

Genes (8): TRAF3, CTLA4, ITGB2, CD247, HAVCR2, ITGAM, PDCD1, CD28
Column: 40164_2025_607_MOESM2_ESM.xlsx-Checkpoint-Unnamed_1; 40164_2025_607_MOESM5_ESM.xlsx-Checkpoint-Unnamed_1

Genes (6): CD274, LGALS9, PDCD1LG2, CD80, BTLA, CD86
Column: 40164_2025_607_MOESM2_ESM.xlsx-Checkpoint-Top_30_Checkpoint_Interactions_in_a-IL-1B_treated; 40164_2025_607_MOESM5_ESM.xlsx-Checkpoint-Top_30_Checkpoint_Interactions_in_a-PD-1; 40164_2025_607_MOESM6_ESM.xlsx-Checkpoint-Top_30_Checkpoint_Interactions_in_a-PD-1

Genes (5): CD247, CTLA4, HAVCR2, CD28, PDCD1
Column: 40164_2025_607_MOESM2_ESM.xlsx-Checkpoint-Unnamed_8; 40164_2025_607_MOESM5_ESM.xlsx-Checkpoint-Unnamed_8; 40164_2025_607_MOESM6_ESM.xlsx-Checkpoint-Unnamed_1

Genes (8): APP, COL1A1, FN1, C3, COL3A1, COL1A2, PSAP, TNC
Column: 40164_2025_607_MOESM2_ESM.xlsx-Other-Top_30_Other_Interactions_in_Control; 40164_2025_607_MOESM5_ESM.xlsx-Other-Top_30_Other_Interactions_in_Control

Genes (7): ITGAM, ITGAV, CD74, ITGB1, ITGA9, CD44, LRP1
Column: 40164_2025_607_MOESM2_ESM.xlsx-Other-Unnamed_1; 40164_2025_607_MOESM5_ESM.xlsx-Other-Unnamed_1

Genes (9): PSAP, COL3A1, C3, COL1A1, FN1, APP, TNC, COL1A2, F13A1
Column: 40164_2025_607_MOESM2_ESM.xlsx-Other-Top_30_Other_Interactions_in_a-IL-1B_treated

Genes (8): ITGAV, CD44, ITGAM, ITGA4, ITGB1, LRP1, ITGA9, CD74
Column: 40164_2025_607_MOESM2_ESM.xlsx-Other-Unnamed_8

Genes (9): FGF13, TGFB1, TGFB2, TGFB3, FGF2, HGF, PDGFB, FGF1, VEGFC
Column: 40164_2025_607_MOESM3_ESM.xlsx-Growth_Factor-Top_30_Growth_Factor_Interactions_in_Control; 40164_2025_607_MOESM4_ESM.xlsx-Growth_Factor-Top_30_Growth_Factor_Interactions_in_Control

Genes (11): FGFR2, LRP1, NRP1, NRP2, EGFR, TGFBR3, TGFBR1, ITGB1, MET, TGFBR2, CD44
Column: 40164_2025_607_MOESM3_ESM.xlsx-Growth_Factor-Unnamed_1; 40164_2025_607_MOESM4_ESM.xlsx-Growth_Factor-Unnamed_1

Genes (7): VEGFA, IGF1, PDGFB, HGF, TGFB3, TGFB2, VEGFC
Column: 40164_2025_607_MOESM3_ESM.xlsx-Growth_Factor-Top_30_Growth_Factor_Interactions_in_a-IL-1B_treated

Genes (12): LRP1, PDGFRB, SIRPA, TGFBR2, ITGB1, EGFR, CD44, NRP2, SDC2, IGF1R, PDGFRA, ITGA9
Column: 40164_2025_607_MOESM3_ESM.xlsx-Growth_Factor-Unnamed_8

Genes (6): IL1B, IL18, IL34, IL16, CCL4, IL1RN
Column: 40164_2025_607_MOESM3_ESM.xlsx-Cytokines-Top_30_Cytokine_Interactions_in_Control; 40164_2025_607_MOESM4_ESM.xlsx-Cytokines-Top_30_Cytokines_Interactions_in_Control

Genes (7): IL36R, IL18R1, IL1RAP, IL1RAPL1, IL1R1, CSF1R, CCR5
Column: 40164_2025_607_MOESM3_ESM.xlsx-Cytokines-Unnamed_1; 40164_2025_607_MOESM4_ESM.xlsx-Cytokines-Unnamed_1

Genes (12): IL1B, IL18, CCL4, CCL8, IL1RN, CXCL16, IL16, IL1A, IL34, CXCL12, IL15, CXCL10
Column: 40164_2025_607_MOESM3_ESM.xlsx-Cytokines-Top_30_Cytokine_Interactions_in_a-IL-1B_treated

Genes (11): IL2RA, CXCR6, IL18R1, IL1R1, IL2RB, IL1RAPL1, CCR5, CSF1R, IL15RA, ITGB1, SDC4
Column: 40164_2025_607_MOESM3_ESM.xlsx-Cytokines-Unnamed_8

Genes (7): TNFSF9, CD274, BTLA, CD86, PDCD1LG2, CD80, LGALS9
Column: 40164_2025_607_MOESM3_ESM.xlsx-Checkpoint-Top_30_Checkpoint_Interactions_in_a-IL-1B_treated; 40164_2025_607_MOESM4_ESM.xlsx-Checkpoint-Top_30_Checkpoint_Interactions_in_a-PD-1_treated

Genes (6): TNFRSF9, CTLA4, HAVCR2, CD28, PDCD1, CD247
Column: 40164_2025_607_MOESM3_ESM.xlsx-Checkpoint-Unnamed_8; 40164_2025_607_MOESM4_ESM.xlsx-Checkpoint-Unnamed_8

Genes (14): FN1, COL5A2, COL3A1, EFNA5, ADAM12, SEMA5A, FBN1, PSAP, BMP6, GNAS, SPP1, COL1A1, COL1A2, DCN
Column: 40164_2025_607_MOESM3_ESM.xlsx-Other-Top_30_Other_Interactions_in_Control; 40164_2025_607_MOESM4_ESM.xlsx-Other-Top_30_Other_Interactions_in_Control

Genes (7): MET, EPHA2, BMPR2, CD44, ADCY7, ITGB1, LRP1
Column: 40164_2025_607_MOESM3_ESM.xlsx-Other-Unnamed_1; 40164_2025_607_MOESM4_ESM.xlsx-Other-Unnamed_1

Genes (8): APP, ADAM12, COL3A1, COL1A1, PSAP, FBN1, COL5A2, COL1A2
Column: 40164_2025_607_MOESM3_ESM.xlsx-Other-Top_30_Other_Interactions_in_a-IL-1B_treated

Genes (6): ITGA9, CD44, CD36, ITGB1, LRP1, ITGA5
Column: 40164_2025_607_MOESM3_ESM.xlsx-Other-Unnamed_8

Genes (8): VEGFC, TGFB1, IGF1, FGF1, FGF2, VEGFA, HGF, HBEGF
Column: 40164_2025_607_MOESM4_ESM.xlsx-Growth_Factor-Top_30_Growth_Factor_Interactions_in_a-PD-1_treated

Genes (9): CD9, SDC2, TGFBR3, NRP2, TGFBR1, CD44, IGF1R, ITGAV, TGFBR2
Column: 40164_2025_607_MOESM4_ESM.xlsx-Growth_Factor-Unnamed_8

Genes (9): CCL5, CCL4, IL16, IL1A, IL34, IL1B, CCL13, CCL15, IL15
Column: 40164_2025_607_MOESM4_ESM.xlsx-Cytokines-Top_30_Cytokines_Interactions_in_a-PD-1_treated

Genes (9): IL1RAP, IL1R2, CCR1, IL1R1, CSF1R, IL2RB, KCNJ4, IL2RA, CCR5
Column: 40164_2025_607_MOESM4_ESM.xlsx-Cytokines-Unnamed_8

Genes (15): COL1A1, FN1, HAS2, ICAM1, COL14A1, FBN1, CSF1, COL4A1, APP, GNAI2, VCAN, COL1A2, VIM, COL3A1, PKM
Column: 40164_2025_607_MOESM4_ESM.xlsx-Other-Top_30_Other_Interactions_in_a-PD-1_treated

Genes (9): CD47, LRP1, CD44, CD74, CSF1R, FPR2, IGF1R, ITGB1, EGFR
Column: 40164_2025_607_MOESM4_ESM.xlsx-Other-Unnamed_8

Genes (5): VEGFC, FGF13, TGFB1, FGF2, TGFB2
Column: 40164_2025_607_MOESM5_ESM.xlsx-Growth_Factor-Top_30_Growth_Factor_Interactions_in_a-PD-1; 40164_2025_607_MOESM6_ESM.xlsx-Growth_Factor-Top_30_Growth_Factor_Interactions_in_a-PD-1

Genes (8): ACVR1, ITGA9, NRP1, TGFBR3, CD44, TGFBR1, EGFR, TGFBR2
Column: 40164_2025_607_MOESM5_ESM.xlsx-Growth_Factor-Unnamed_8; 40164_2025_607_MOESM6_ESM.xlsx-Growth_Factor-Unnamed_1

Genes (10): IL15, CCL5, IL1B, IL1A, IL34, CCL13, IL18, IL16, IL1RN, CCL4
Column: 40164_2025_607_MOESM5_ESM.xlsx-Cytokines-Top_30_Cytokines_Interactions_in_a-PD-1; 40164_2025_607_MOESM6_ESM.xlsx-Cytokines-Top_30_Cytokines_Interactions_in_a-PD-1

Genes (7): IL2RB, IL1RAPL1, IL1R1, CCR5, IL15RA, IL2RA, CSF1R
Column: 40164_2025_607_MOESM5_ESM.xlsx-Cytokines-Unnamed_8; 40164_2025_607_MOESM6_ESM.xlsx-Cytokines-Unnamed_1

Genes (11): TNC, COL1A2, F13A1, COL5A2, ADAM12, APP, SPP1, C3, COL1A1, FN1, COL3A1
Column: 40164_2025_607_MOESM5_ESM.xlsx-Other-Top_30_Other_Interactions_in_a-PD-1; 40164_2025_607_MOESM6_ESM.xlsx-Other-Top_30_Other_Interactions_in_a-PD-1

Genes (9): ITGB1, ITGA1, CD44, ITGA4, CD74, LRP1, ITGAV, ITGA9, ITGAM
Column: 40164_2025_607_MOESM5_ESM.xlsx-Other-Unnamed_8; 40164_2025_607_MOESM6_ESM.xlsx-Other-Unnamed_1

Genes (9): FGF1, VEGFC, FGF13, FGF2, TGFB1, PDGFC, HBEGF, IGF1, VEGFA
Column: 40164_2025_607_MOESM6_ESM.xlsx-Growth_Factor-Top_30_Growth_Factor_Interactions_in_Combo

Genes (11): CD44, INSR, PDGFRA, SIRPA, IGF1R, TGFBR1, NRP1, ITGA9, TGFBR3, ITGAV, EGFR
Column: 40164_2025_607_MOESM6_ESM.xlsx-Growth_Factor-Unnamed_8

Genes (7): IL34, CCL8, IL18, IL16, IL15, CXCL10, IL1B
Column: 40164_2025_607_MOESM6_ESM.xlsx-Cytokines-Top_30_Cytokines_Interactions_in_Combo

Genes (8): IL15RA, CSF1R, IL1R1, SDC4, CCR5, IL18R1, IL1RAPL1, IL2RB
Column: 40164_2025_607_MOESM6_ESM.xlsx-Cytokines-Unnamed_8

Genes (6): TNFSF9, CD274, LGALS9, CD80, PDCD1LG2, CD86
Column: 40164_2025_607_MOESM6_ESM.xlsx-Checkpoint-Top_30_Checkpoint_Interactions_in_Combo

Genes (5): HAVCR2, PDCD1, CD28, TNFRSF9, CTLA4
Column: 40164_2025_607_MOESM6_ESM.xlsx-Checkpoint-Unnamed_8

Genes (9): APP, TNC, COL1A2, COL1A1, FN1, NCAM1, ADAM12, PSAP, C3
Column: 40164_2025_607_MOESM6_ESM.xlsx-Other-Top_30_Other_Interactions_in_Combo

Genes (11): ITGAV, ITGAM, LRP1, ITGA6, ITGA4, PTPRA, ITGA9, CELSR1, CD44, ITGB1, ITGA3
Column: 40164_2025_607_MOESM6_ESM.xlsx-Other-Unnamed_8

Paper: PMC11823153
